Source: Rummagene, which extracts columns of genes from supplementary tables. Genes are given as human symbols even where the study used another organism, and not in the table's order.

Genes (117): CNTN2, TP53, FOLH1, GALNT12, MLH1, TIE1, NOL4, CTNNA2, BRDT, IRF1, EPHB2, POLD1, SPEF2, ERBB2, LDHC, BLTP2, PRAME, PAPOLA, RHBDF2, RB1, EEF1A2, CTNNB1, NBN, ETV6, DCAF12, SPA17, BRAF, LZTS1, DNAJB8, ATR, TGFBR2, AXIN1, PDGFRB, KNL1, EHBP1, KDM5B, FH, TMEM108, PALLD, TTK, MSH2, RHOC, CNOT9, SPAG9, ARX, CDKN3, MSR1, PIK3CA, RAD51C, POTEE, CASP10, MYCN, TSGA10, RNF6, BRCA1, EGFR, NPEPPS, ANKRD45, MINPP1, RET, CDKN2A, KDR, SLC67A1, MTHFD1, KRAS, NRAS, MSH6, CCNB1, SMAD4, SRGAP1, PSMB9, PMS2, KIF2C, POTEA, CYP1B1, MT-CO1, FGFR3, PTEN, MSH3, SYCE1, SART3, CEP290, KIF20B, FOXE1, RAD51, RRAS2, KLF6, MTUS1, EPHA2, PIWIL2, RGS5, LCK, FGFR4, ARMC3, FAP, MXI1, BRCA2, POLE, PRTN3, NUF2, GPR143, CD276, AKT1, APC, ALK, PAX3, ALOX12, ATAD2, PBK, ELAC2, NF1, AXIN2, SMAD3, ODF2, LGMN, RAB38, IMP3
Column: 41467_2025_56268_MOESM12_ESM.xlsx-Fig_4C-gene

Genes (84): FH, AFP, MT-CO1, EGFR, SRGAP1, PDGFRB, LIPI, HABP2, CT45A2, PBK, GPC2, NRAS, CTNNB1, PRM1, CT45A1, SPAG9, XRCC3, MSR1, CDH1, RHBDF2, MUC1, MGAT5, GOLGA6L2, MUTYH, PRAME, SART3, FGFR3, TEX15, RHOC, CCDC62, TYR, NPEPPS, FAM133A, BRCA1, SPEF2, ERBB2, FAP, MLH3, SPAG1, BRDT, MTUS1, SMAD7, RB1, HRAS, MTHFD1, PASD1, PDGFRL, POLQ, RNF17, RAD51, KDR, CTNNA2, IMP3, EPHB2, ANKRD30A, ATR, HORMAD1, MINPP1, TPTE, CEP55, EPHA3, ATAD2, ADAM2, DDX53, KNL1, CNTN2, MSH3, RGS5, LGMN, CALR3, MXRA5, BRCA2, SPAG17, TMEFF1, MXI1, EEF1A2, KRAS, TSGA10, AKAP4, CA9, RAD51D, PRM2, PALLD, POTEE
Column: 41467_2025_56268_MOESM12_ESM.xlsx-Fig_4C-gene_1

Genes (44): ZIC3, NUDT11, NUDT10, ZIC2, CMKLR1, ITGAV, CPNE5, MYO10, INSM1, RUNDC3A, GFAP, PTPRZ1, CXADR, INSM2, ZIC5, FEZ2, HP1BP3, BARHL1, ABCG2, IMPG2, ZFC3H1, AGAP1, AGRN, FEZ1, HNRNPK, SORT1, PDCD6IP, KIF1A, DNMT3A, GABRG2, ECT2, CRMP1, RPUSD1, AKAP9, ZIC1, CDHR1, FSTL4, CGNL1, RUNDC3B, SNX14, MR1, LAMC3, INA, NCAM1
Column: 41467_2025_56268_MOESM12_ESM.xlsx-Fig_5B-Unnamed_0

Genes (24): HES4, SLC22A1, EFS, WNT5A, SHISA9, UTP3, SPINK8, CBX4, DCX, SYCP3, PCDH20, BTBD17, INSM2, COXFA4L2, ESCO1, IGFBPL1, COQ10A, PLA2G7, VMA21, SERTAD4, CCDC59, OLIG3, CGGBP1, LLPH
Column: 41467_2025_56268_MOESM12_ESM.xlsx-Fig_5C-Unnamed_0; 41467_2025_56268_MOESM12_ESM.xlsx-SupplFig_9A-Unnamed_1; 41467_2025_56268_MOESM12_ESM.xlsx-SupplFig_9A-Unnamed_5; 41467_2025_56268_MOESM12_ESM.xlsx-SupplFig_9A-Unnamed_9; 41467_2025_56268_MOESM12_ESM.xlsx-SupplFig_9A-Unnamed_13; and 8 more

Paper: PMC11794601
